Source: Rummagene, which extracts columns of genes from supplementary tables. Genes are given as human symbols even where the study used another organism, and not in the table's order.

Genes (20): ENO2, KRT4, VAV3, ATP4A, EPHA4, CA9, PTN, TCEA2, GHR, SERPINE1, TRIM46, GLUL, ITGA5, TUBB3, ADRB2, KRT24, CCT3, SDCBP2, BAG2, SCNN1B
Column: CMMM2021-9059116.nxml--Label
Caption: in Figure 6. The top 20 genes with the highest correlations are shown in **Table 1**  The top 20 DEGs with the largest number of effector proteinsADRB2PTNCCT3TUBB3TCEA2BAG2ATP4AENO2ITGA5GHRCA9SDCBP2KRT4VAV3TRIM46SCNN1BEPHA4KRT24SERPINE1GLUL

Paper: PMC8519687
